Paper: PMC4398562
Gene lists read by software from the paper's tables and supplementary files (Rummagene). Names were converted to human gene symbols, whatever the organism studied; row order is not kept.

Column: pone.0121396.s008.txt--Gene_Symbol
Caption: arm (Sec. 2.3, and Figs. L and M in S1 Appendix, and S5 and **S6**)  Differential Protein Expression.A tab-delimited text format file tabulating differential expression of 175 antibodies that probe for 136 autosomal and X chromosome proteins in the 6p+12p, 7p, and Xq tensor GSVD classes. The protein expression profiles of 282 patients are available in tab-delimited text format files at http://www.alterlab.org/OV_prognosis/.(TXT)  Click here for additional data file
Genes (135): ACACA, ACACB, AKT1, AKT1S1, AKT2, AKT3, ANLN, ANXA1, AR, ARAF, ATM, BAK1, BAX, BCL2, BCL2L1, BCL2L11, BECN1, BID, BIRC2, BRAF, CASP7, CASP8, CASP9, CAV1, CCNB1, CCND1, CCNE1, CDH1, CDH2, CDH3, CDKN1A, CDKN1B, CHEK1, CHEK2, CLDN7, COL6A1, CTNNA1, CTNNB1, DIABLO, DVL3, EEF2, EEF2K, EGFR, EIF4E, EIF4EBP1, ERBB2, ERBB3, ERCC1, ERRFI1, ESR1, FN1, FOXO3, GAB2, GATA3, GSK3A, GSK3B, HSPA1A, IGF1R, IGFBP2, INPP4B, IRS1, ITGA2, JUN, KDR, KIT, KRAS, LCK, MAP2K1, MAPK1, MAPK14, MAPK3, MAPK9, MAPT, MET, MRE11, MSH2, MSH6, MTOR, MYC, NCOA3, NF2, NFKB1, NOTCH1, NOTCH3, PARK7, PARP1, PCNA, PDK1, PEA15, PECAM1, PGR, PIK3CA, PRDX1, PRKAA1, PRKCA, PRKCD, PTCH1, PTEN, PTGS2, PTK2, PXN, RAB25, RAD50, RAD51, RAF1, RB1, RBM3, RPS6, RPS6KA1, RPS6KB1, SETD2, SHC1, SMAD1, SMAD3, SMAD4, SNAI2, SRC, STAT3, STAT5A, STK11, STMN1, SYK, TGM2, TP53, TP53BP1, TSC2, VASP, WWTR1, XBP1, XIAP, XRCC1, XRCC5, YAP1, YBX1, YWHAE
